Source: Rummagene, which extracts columns of genes from supplementary tables. Genes are given as human symbols even where the study used another organism, and not in the table's order.

Genes (84): ACP1 ADORA3 AKR1B10 AKR1C1 AKR1C2 ALOX5 ALOX5AP AR BACE1 BCHE CD81 CDC25A CDC25B CES1 CES2 CYP17A1 CYP19A1 CYP51A1 EPHA2 ESR1 ESR2 FAAH FABP1 FABP3 FABP4 FABP5 FDFT1 FFAR1 G6PD GLUL GPBAR1 HMGCR HSD11B1 HSD11B2 HSD17B2 HSD17B3 IDO1 IL6 LTB4R MAPK3 MDM2 MMP1 MMP2 MMP3 NOS2 NR1H3 NR1I2 NR1I3 NR3C1 NR3C2 PDE4D PGR PLA2G1B PPARA PPARD PPARG PREP PRKCH PTGDR2 PTGER1 PTGER2 PTGER4 PTGES PTGS1 PTGS2 PTPN1 PTPN11 PTPN2 PTPN6 PTPRF RORA SCD SERPINA6 SHBG SIGMAR1 SLC10A2 SLC6A3 SLC6A4 SRD5A1 SRD5A2 TERT TNF TOP1 TOP2A
Column: main.nxml--Gene_Symbol
Caption: results showed that GA had fine affinity with these core targets (Fig. 5 and **Table 2**)  Total score values & C score values of GA and core proteinsTNFIL6PPARGMAPK3PTGS2ESR1

Genes (6): ESR1 IL6 MAPK3 PPARG PTGS2 TNF
Column: main.nxml--Core_Gene
Caption: results showed that GA had fine affinity with these core targets (Fig. 5 and **Table 2**)  Total score values & C score values of GA and core proteinsTNFIL6PPARGMAPK3PTGS2ESR1

Paper: PMC9098921
